Paper: PMC4314081
Source: Rummagene, which extracts columns of genes from supplementary tables. Genes are given as human symbols even where the study used another organism, and not in the table's order.

Column: pone.0116839.s006.doc-0-Gene
Caption: to 89, and the number downregulated from 56 to 41 (Fig. 2E, S1 and **S2**)  MB-downregulated genes from the expression microarray.A total of 41 genes were downregulated. The fold-downregulation versus both the OM and NM samples is provided. The criteria used for inclusion in this list was that expression was at least 5-fold lower in MB samples than both the OM and NM samples (MB<OM, MB<NM).(DOC)  Click here for additional data file
Genes (41): RAB39B CXCL2 ABCA1 TNFRSF9 RARRES1 GSTT1 NKD2 RGS9 MMP9 F11R IL1A PCK2 ATF3 NLRP3 PSAT1 FUT1 SV2B CXCL1 DDIT4 ANKFN1 LPL IL1B HOXA4 ECM2 DKK1 MMP1 CXCL14 MOB3B SPOCD1 BCL11A IL6 CXCL8 CCN1 CHAC1 CYRIA PTX3 STC2 AK5 COL13A1 CXCL3 LST1

Column: pone.0116839.s005.doc-0-Gene
Caption: from 142 to 89, and the number downregulated from 56 to 41 (Fig. 2E, **S1**)  MB-upregulated genes from the expression microarray.A total of 89 genes were upregulated. The fold-upregulation versus both the OM and NM samples is provided. The criteria used for inclusion in this list was that expression was at least 5-fold greater in MB samples than both the OM and NM samples (MB>OM, MB>NM).(DOC)  Click here for additional data file
Genes (79): SMCR8 BHMT RXRG DPT CDH19 TRPV4 OLIG1 RASL12 DGKI HMGCS1 PGM2L1 CXCR2 IPCEF1 KCNC1 ZNF385B ATP10A CCR1 PTCH1 ADRA2A MCF2L DCSTAMP H2BC15 KALRN FGFR1 TNP1 SLC6A2 ATP6V0A4 LRRC17 TAGAP RCVRN CPVL BMP4 RLBP1 GJB1 VIT MORC1 ITGA10 TENT5C HSD17B14 AGBL4 CADPS BMPER LIMD1 FBXL13 GFRA2 SOX2 GRIK1 KBTBD3 OSR1 PTGS1 ENC1 COL12A1 PRELP ADGRF5 MGP HMCN1 ST6GALNAC5 ADGRG7 TM7SF2 CRLF2 ANGPTL4 AGBL3 MAPK15 ROPN1L SV2C FADS6 EDNRB CYTL1 AVIL IFT70A FLRT2 S100A4 ARSL GPR155 F13A1 GTSF1 ID4 FMOD ACSBG1
